Paper: PMC5399393 (part 10 of 11)
Gene lists read by software from the paper's tables and supplementary files (Rummagene). Names were converted to human gene symbols, whatever the organism studied; row order is not kept.

Column: 12864_2017_3667_MOESM4_ESM.xlsx-Sheet1-Schizophrenia
Caption: We retrieved from the literature [17–2**4**]  Total number of genes of each comorbid condition utilized for this study. Highlighted in blue are ASD sibling disorders. (XLSX 135 kb)
Genes (1550): AANAT ABAT ABCA1 ABCA13 ABCA7 ABCB1 ABCB4 ABCC1 ABCC6 ACACA ACACB ACADSB ACAN ACE ACHE ACKR1 ACLY ACSL4 ACSL6 ACSM1 ACTN2 ACVR1 ACVR1B ADA ADAM15 ADAM22 ADAM28 ADAMTS1 ADAMTS12 ADAMTS16 ADAMTS4 ADAMTSL3 ADCY1 ADCY2 ADCY3 ADCY8 ADCY9 ADCYAP1 ADGRA3 ADGRV1 ADH1A ADH1B ADH1C ADH4 ADH5 ADH6 ADH7 ADIPOQ ADM ADORA1 ADORA2A ADRA1A ADRA2A ADRA2B ADRA2C ADRB1 ADRB2 ADRB3 ADSS2 AGER AGO1 AGRP AGT AGXT2 AHI1 AJAP1 AKAP13 AKAP5 AKAP9 AKR1D1 AKT1 AKT2 ALDH1A1 ALDH1A2 ALDH1A3 ALDH2 ALDH3A1 ALDH3B1 ALDH5A1 ALDH9A1 ALDOA ALK ALOX12 ALS2CL AMBRA1 AMT ANK3 ANKK1 ANXA5 ANXA7 AP3B1 AP3B2 AP3D1 AP3M1 AP3M2 APBA1 APBA2 APOA5 APOB APOC3 APOD APOE APOL1 APOL2 APOL4 APOL5 APOL6 APP APPL1 AQP4 AR ARCN1 ARHGAP18 ARHGAP32 ARHGAP4 ARHGEF10 ARHGEF11 ARHGEF19 ARID4B ARID5A ARID5B ARL5B ARRB2 ARVCF AS3MT ASAH1 ASCL1 ASPM ASTN1 ASTN2 ATAT1 ATF2 ATF4 ATF5 ATF7IP2 ATM ATN1 ATP1A1 ATP1A2 ATP1A3 ATP1B1 ATP2B1 ATP2B2 ATP2B4 ATP7A ATXN1 ATXN2 ATXN2L ATXN3 ATXN7 AUTS2 AVPR1A AVPR1B AXIN1 B3GALT5 B3GAT1 B3GAT2 B3GNT7 BABAM1 BACE1 BAG3 BAP1 BCAN BCHE BCL11A BCL9 BDNF BHLHE41 BICD2 BIK BLOC1S5 BMAL1 BMAL2 BMP6 BNIP3L BRAP BRD1 BSN BTBD9 BTG2 BTN3A1 BTN3A2 C1QA C1QB C1QTNF3 C4BPA C4BPB C9orf72 CABIN1 CACNA1A CACNA1B CACNA1C CACNA2D4 CACNB2 CACNG2 CACNG5 CAD CADM1 CADM3 CALCA CALM1 CALY CAMK2A CAMK2B CAMK2G CAMKK2 CAMKV CAMTA1 CAPN10 CAPN14 CAPRIN1 CARTPT CASK CASKIN1 CAT CBS CCDC25 CCDC60 CCDC68 CCDC88A CCK CCKAR CCKBR CCL2 CCR3 CCR5 CD14 CD38 CD46 CD48 CDC25A CDC42SE2 CDH1 CDH10 CDH12 CDH13 CDH2 CDKN2A CEACAM21 CEACAM6 CELSR1 CERKL CFAP43 CFB CGNL1 CHAT CHGA CHGB CHI3L1 CHL1 CHMP1B CHRFAM7A CHRM1 CHRM2 CHRM3 CHRM4 CHRM5 CHRNA10 CHRNA2 CHRNA3 CHRNA4 CHRNA5 CHRNA6 CHRNA7 CHRNA9 CHRNB2 CHRNB3 CHRNB4 CHST1 CHST10 CHST2 CHST8 CIT CLDN11 CLDN5 CLEC19A CLINT1 CLOCK CLSTN2 CLU CMYA5 CNNM2 CNP CNPPD1 CNR1 CNR2 CNTF CNTN1 CNTN2 CNTN4 CNTN5 CNTN6 CNTNAP1 CNTNAP2 CNTNAP5 COG7 COL21A1 COL25A1 COL4A4 COL7A1 COL8A1 COMT CORO1A CORT COX18 CPLX1 CPLX2 CPLX3 CPLX4 CPS1 CPVL CR1 CREB1 CREBBP CREM CRH CRHBP CRHR1 CRHR2 CRIPT CRP CRY2 CSF2RA CSF2RB CSMD1 CSMD2 CSNK1D CSNK1E CSNK2A1 CSPG5 CTCF CTLA4 CTNNA1 CTNNA3 CTNNB1 CTNND1 CTNND2 CTSD CTXN3 CUX1 CXCL16 CYBA CYFIP1 CYP17A1 CYP1A1 CYP1A2 CYP26A1 CYP26B1 CYP26C1 CYP2C19 CYP2C9 CYP2D6 CYP2E1 CYP3A4 CYP3A43 CYP3A5 CYP3A7 DAB1 DAB2 DAG1 DAO DAOA DBH DBP DCC DCDC2 DCLK1 DDC DDR1 DDR2 DDX42 DDX6 DGCR2 DGCR6 DGCR8 DGKH DGKI DGKZ DHFR DICER1 DISC1 DKK1 DKK4 DLG1 DLG2 DLG3 DLG4 DLG5 DLGAP1 DLGAP2 DLGAP3 DLGAP4 DLX1 DLX2 DMD DMPK DMRT1 DNAAF4 DNAJA2 DNAJB14 DNAJC9 DNMT1 DNMT3A DNMT3B DNMT3L DOC2A DOCK1 DOCK4 DPP10 DPP6 DPYSL2 DRD1 DRD2 DRD3 DRD4 DRD5 DROSHA DRP2 DSP DST DTNBP1 DUSP1 DUSP6 DYM EBF1 EBF2 EFNB2 EGF EGR1 EGR2 EGR3 EGR4 EHF EHMT1 EHMT2 EIF2AK4 EIF3D EIF3H EIF4ENIF1 EIF4G3 ELAVL2 ELOVL2 ELP3 EML5 EMX2 EN1 ENDOV ENO2 ENPP1 ENTPD4 EPHA6 EPHB1 EPHX2 EPO EPOR ERBB3 ERBB4 ERBIN ESCO2 ESR1 ESR2 ESS2 EXOSC3 F5 FAAH FABP3 FABP5 FABP7 FADS1 FADS2 FAH FAN1 FARS2 FAS FASN FAT1 FBN1 FBP1 FBXO16 FBXO45 FCGR1A FCRL3 FEZ1 FGF1 FGF2 FGFR1 FGFR2 FHOD3 FIGN FKBP5 FLNB FMO3 FMR1 FN1 FNIP1 FOLH1 FOXP2 FOXQ1 FRK FSTL1 FTO FXN FXYD6 FYN FZD3 FZD9 GABARAP GABBR1 GABRA1 GABRA2 GABRA3 GABRA4 GABRA5 GABRA6 GABRB1 GABRB2 GABRB3 GABRD GABRG1 GABRG2 GABRG3 GABRP GABRR1 GABRR2 GAD1 GAD2 GADD45A GAL GALC GALR1 GALR3 GAP43 GAS2L1 GATA2 GCLC GCLM GDF2 GDNF GEMIN4 GFRA1 GFRA2 GFRA3 GH1 GHRL GIPR GJA1 GJA8 GJB6 GLI2 GLO1 GLP1R GLS GLS2 GLUD1 GLUD2 GLUL GMPS GNA11 GNA12 GNA13 GNAI2 GNAS GNB1L GNB3 GNL3 GNPAT GOLPH3 GPC1 GPC6 GPHN GPM6A GPR137B GPR17 GPR50 GPR78 GPR85 GPR88 GPRIN2 GPX1 GPX3 GRB10 GRB2 GRIA1 GRIA2 GRIA3 GRIA4 GRID1 GRID2 GRIK1 GRIK2 GRIK3 GRIK4 GRIK5 GRIN1 GRIN2A GRIN2B GRIN2C GRIN2D GRIN3A GRIN3B GRIP1 GRK3 GRK6 GRM1 GRM2 GRM3 GRM4 GRM5 GRM6 GRM7 GRM8 GRN GRPR GSK3A GSK3B GSS GSTA1 GSTM1 GSTO1 GSTP1 GSTT1 GSTT2 GSTZ1 GTF2I GULP1 GYS2 H1-5 H2AC11 H2BC11 HABP2 HAGH HAPLN1 HAPLN2 HAPLN3 HAPLN4 HAPSTR1 HCAR2 HCRT HCRTR1 HCRTR2 HDAC10 HDAC11 HDAC2 HDAC3 HDAC4 HDAC9 HDC HFE HHAT HINT1 HIPK3 HLA-A HLA-B HLA-C HLA-DMB HLA-DOA HLA-DPA1 HLA-DQA1 HLA-DQB1 HLA-DRB1 HLA-DRB3 HLA-E HMG20A HMGA2 HMGXB4 HMX3 HNF4A HNMT HOMER1 HOMER2 HOMER3 HOXA1 HP HPS4 HRH1 HRH2 HRH3 HRH4 HS3ST2 HS3ST5 HSD11B1 HSD11B2 HSD3B1 HSP90B1 HSPA1A HSPA1B HSPA1L HSPA5 HSPA8 HSPD1 HSPG2 HTR1A HTR1B HTR1D HTR1E HTR1F HTR2A HTR2B HTR2C HTR3A HTR3B HTR3C HTR3D HTR3E HTR4 HTR5A HTR6 HTR7 HTRA1 HTT ICAM1 IDO1 IFI44L IFNG IFNL3 IFT54 IGF1 IGF1R IGF2 IGF2BP2 IGF2R IGFBP3 IGLL1 IL10 IL10RA IL12A IL12B IL12RB1 IL13 IL18 IL18BP IL18RAP IL19 IL1A IL1B IL1R1 IL1RAPL1 IL1RN IL2 IL21 IL2RB IL3 IL3RA IL4 IL4R IL5 IL6 IL6R IL9 IMMP2L IMPA2 IMPDH2 INPP4B INSIG1 INSIG2 IPO5 IRS1 IRS4 ITGA3 ITGA4 ITGA8 ITGAV ITGB1 ITGB3 ITGB8 ITIH1 ITIH3 ITIH4 ITPR1 JAG2 JARID2 KALRN KCNAB1 KCNE1 KCNE2 KCNH1 KCNH2 KCNH5 KCNJ10 KCNJ11 KCNJ3 KCNJ6 KCNMA1 KCNN3 KCNQ1 KCNQ2 KCNQ5 KIAA0319 KIF2A KIF3A KIF5C KLF13 KLF5 KLK8 KMO KPNA1 KPNA3 KREMEN1 L1CAM LAMB2 LASP1 LEP LEPR LGI1 LIF LIFR LIN7A LIN7B LIN7C LIPF LMAN2L LMO1 LMOD1 LMOD2 LMOD3 LMX1A LMX1B LPL LRP1 LRP2BP LRP8 LRPAP1 LRRC7 LRRK2 LRRTM1 LRRTM2 LRRTM3 LRRTM4 LSAMP LSM1 LTA LYRM4 MACF1 MACROD2 MAD1L1 MAG MAGEL2 MAGI1 MAGI2 MAOA MAOB MAP1A MAP1B MAP3K3 MAP4 MAP6 MAPK14 MAPK3 MAPK4 MAPK8IP1 MAPK8IP2 MAPKAPK3 MAPT MATK MBD1 MBD2 MBD3 MBP MC2R MC3R MC4R MC5R MCHR1 MCHR2 MCPH1 MCTP2 MDGA1 MDK MDM2 ME2 MECP2 MED12 MED15 MEGF10 MEIS2 MET MFAP3 MGAT1 MGLL MICB MITF MLC1 MLEC MMP16 MMP3 MMP9 MOG MPC2 MPO MPP2 MPP3 MPZ MPZL1 MRTFA MSRA MSS51 MST1R MT-ATP6 MT-CYB MT-ND2 MT-ND3 MT-ND4L MT-ND5 MT-ND6 MTHFD1 MTHFR MTIF2 MTMR12 MTNR1A MTNR1B MTR MTRR MTTP MYH11 MYH13 MYH9 MYLIP MYO16 MYO18B MYO5B MYO9B MYT1L NALCN NAPA NAPEPLD NBEAL2 NCAM1 NCAM2 NCAN NCDN NCKAP5 NCOA7 NDE1 NDEL1 NDST3 NDUFAB1 NDUFS1 NDUFS7 NDUFV2 NECTIN1 NECTIN2 NECTIN3 NEDD4 NEFH NEFM NEGR1 NEK4 NELFCD NEO1 NET1 NETO1 NETO2 NEUROG1 NFASC NFIL3 NFKB1 NFKBIL1 NGF NHLRC2 NIPA1 NIPA2 NKAPL NLGN1 NLGN2 NLGN3 NLGN4X NLGN4Y NNMT NOP9 NOS1 NOS1AP NOS2 NOS3 NOTCH1 NOTCH2 NOTCH3 NOTCH4 NOVA1 NOVA2 NPAS2 NPAS3 NPPC NPR3 NPSR1 NPTN NPTX1 NPY NQO1 NQO2 NR1D1 NR2E1 NR2F6 NR3C1 NR3C2 NR4A1 NR4A2 NR4A3 NRAP NRCAM NRG1 NRG2 NRG3 NRGN NRN1 NRP1 NRXN1 NRXN2 NRXN3 NSF NT5C2 NTAN1 NTF3 NTNG1 NTRK1 NTRK2 NTRK3 NTSR1 NUBPL NUDT6 NUGGC NUMB NUMBL NXPH1 NXPH2 NXPH3 NXPH4 OGG1 OLIG2 OLR1 OMG OPCML OPRD1 OPRM1 OR14L1 OR2K2 OR2T2 OTX1 OTX2 OXT OXTR P2RX7 PADI2 PADI4 PAFAH1B1 PAG1 PAH PAICS PAK2 PAK3 PAK5 PALB2 PARD3 PARL PATJ PAWR PBK PBRM1 PCDH12 PCDH7 PCDHA1 PCDHA3 PCDHB11 PCK1 PCLO PCM1 PCNT PDE10A PDE4A PDE4B PDE4D PDE7B PDGFB PDGFRB PDLIM5 PDYN PDZD2 PDZK1 PEA15 PEMT PER1 PER2 PER3 PGBD1 PGP PHF2 PHGDH PHOX2B PI4K2B PI4KA PIAS2 PICK1 PIK3C2A PIK3C2G PIK3C3 PIK3CA PIK3CB PINK1 PIP4K2A PIP5K1B PITX3 PIWIL2 PKIA PKNOX2 PLA2G1B PLA2G2A PLA2G4A PLA2G4B PLA2G4C PLA2G4D PLA2G6 PLA2G7 PLAA PLAT PLCB4 PLCD1 PLCG2 PLEKHA6 PLP1 PLXNA2 PLXNA4 PLXNB1 PMCH PNMA2 PNOC PNPLA8 PNPO POM121L2 POMC PON1 POU3F2 PPA2 PPARA PPARD PPARG PPARGC1A PPP1R1B PPP2R2A PPP2R2B PPP3CA PPP3CB PPP3CC PPP3R1 PPP3R2 PPT1 PRDM2 PRKAA1 PRKAA2 PRKAB1 PRKAB2 PRKACG PRKAG1 PRKAG2 PRKAG3 PRKAR2A PRKAR2B PRKCA PRKCE PRKG1 PRL PRLR PRND PRNP PRODH PRPF6 PRSS16 PRSS35 PSAP PSEN1 PSEN2 PSMD9 PTCHD1 PTGDS PTGER4 PTGFRN PTGR3 PTGS1 PTGS2 PTK2 PTK2B PTPN21 PTPN5 PTPRA PTPRF PTPRG PTPRO PTPRZ1 PVR QKI R3HDML RAB3A RACK1 RANBP1 RANBP9 RAPGEF6 RARA RARB RARG RASD2 RASGRF2 RBFOX1 RBM20 RCAN1 RDH8 RELA RELL2 RELN RENBP RET RETREG2 RGS10 RGS12 RGS16 RGS2 RGS4 RGS5 RGS8 RGS9 RHD RHOA RIMS1 RIPK4 RIT2 RLN3 RNF144A RNF213 RNF5 ROBO1 ROBO2 ROCK1 RORB RPA1 RPGRIP1L RPH3A RREB1 RSRC1 RTKN2 RTN4 RTN4R RUNX1 RXFP3 RXFP4 RXRA RXRB RXRG RYR2 RYR3 S100B SAT1 SCAP SCARA3 SCARA5 SCGB1A1 SCN1A SCN2A SCN8A SCT SDC1 SDC2 SDC3 SDCBP SDCBP2 SDCCAG8 SDK1 SELE SELENBP1 SEMA3A SEMA3B SEMA3D SEMA5A SEMA6A SEMA6B SEMA6C SEPTIN5 SERPINA1 SETD1A SETD2 SEZ6L SFN SGCE SGIP1 SH3KBP1 SH3PXD2A SHANK1 SHANK2 SHANK3 SHISA5 SHMT1 SIGMAR1 SIM1 SIPA1L1 SIRPB1 SIRT1 SIRT5 SLAMF1 SLC12A2 SLC12A5 SLC12A6 SLC17A1 SLC17A3 SLC17A6 SLC17A7 SLC18A1 SLC18A2 SLC19A1 SLC1A1 SLC1A2 SLC1A3 SLC1A4 SLC1A5 SLC1A6 SLC22A23 SLC22A3 SLC22A4 SLC23A3 SLC24A5 SLC25A12 SLC25A14 SLC25A27 SLC26A6 SLC26A9 SLC2A9 SLC30A3 SLC30A8 SLC35B4 SLC39A8 SLC39A9 SLC4A4 SLC6A11 SLC6A12 SLC6A13 SLC6A2 SLC6A20 SLC6A3 SLC6A4 SLC6A5 SLC6A9 SLC7A10 SLC7A4 SLCO3A1 SLIT3 SMAD4 SMARCA2 SMARCC1 SMG6 SMPD1 SNAP25 SNAP29 SNAP91 SNCA SNPH SNX29 SOD1 SOD2 SORCS1 SORCS3 SORL1 SOX10 SOX5 SP4 SP8 SPARCL1 SPON1 SPRY4 SPTB SRC SRD5A1 SRD5A2 SREBF1 SREBF2 SRR SSTR5 ST18 ST3GAL1 ST6GAL2 ST6GALNAC3 ST7 ST8SIA2 ST8SIA4 STAB1 STAC STH STMN1 STMN4 STON2 STT3A STX1A STX7 STXBP1 SULT4A1 SULT6B1 SV2A SV2C SYN1 SYN2 SYN3 SYNDIG1 SYNE1 SYNGAP1 SYNGR1 SYNJ1 SYP SYT1 SYT11 SYT2 SYT4 TAAR6 TAC1 TACC2 TACR1 TACR3 TAL1 TAOK2 TAP1 TAP2 TAPBP TAS2R38 TBC1D1 TBCA TBP TBX1 TBXAS1 TCF4 TCF7L2 TCP1 TDO2 TDP2 TENM4 TENT5A TF TFIP11 TGFB1 TGFBR2 TGIF1 TGM2 TH THBS1 TIMELESS TIMP3 TIMP4 TJP1 TLR2 TLR4 TLR9 TMEM245 TNF TNFRSF1A TNFRSF1B TNIK TNR TNXB TOM1 TOMM40 TP53 TPH1 TPH2 TRAF1 TRANK1 TRH TRIB3 TRIM10 TRIM15 TRIM26 TRIM35 TRIM40 TRIM9 TRMT2A TRPM1 TRPM2 TSC1 TSNARE1 TSNAX TSPAN18 TSPAN7 TSPAN8 TSPO TTR TUBA1A TUBA8 TUBGCP5 TUBGCP6 TXN TXNDC5 UBC UBE2A UBE2D1 UCP2 UFD1 UGDH UGT1A1 UGT1A4 UGT2B10 UHMK1 UNC5C UPP2 USHBP1 USP4 USP46 UTRN VAMP1 VAMP2 VAV3 VCAN VDAC1 VDAC2 VDR VEGFA VGF VIP VIPR2 VLDLR VPS13A VRK2 VSNL1 VWF WDR1 WDR11 WIF1 WNT1 WNT2 WNT7A WWC1 XBP1 XK XKR4 XPNPEP1 XRCC1 XRCC4 YWHAB YWHAE YWHAG YWHAH YWHAQ YWHAZ ZBED4 ZBTB20 ZBTB42 ZC3H13 ZDHHC8 ZEB1 ZFPM2 ZFR2 ZKSCAN4 ZNF184 ZNF202 ZNF365 ZNF385D ZNF395 ZNF480 ZNF74 ZNF804A

Column: 12864_2017_3667_MOESM4_ESM.xlsx-Sheet1-Sensory_Problems
Caption: We retrieved from the literature [17–2**4**]  Total number of genes of each comorbid condition utilized for this study. Highlighted in blue are ASD sibling disorders. (XLSX 135 kb)
Genes (530): AARD ABCC4 ABCF2 ABLIM1 ACADM ACADS ACKR1 ADAM17 ADAM33 ADRA2A AFG1L AGER AGMAT AGR2 AGT AHR AIF1 AKR1C1 ALOX5 ALPL AMD1 AMIGO3 AMT ANAPC13 ANKRD55 ANO6 AOX1 APEH APEX1 APOB APOE ARFRP1 ARHGAP9 ARID1B ARMC2 ARMS2 ARPC1A ARPC2 ASCC3 ATG10 ATP5IF1 ATXN2L B4GALT1 BACH2 BANK1 BAZ1A BCL3 BEND3 BRD7 BRWD1 BSCL2 C10orf67 C2 C3 C5 CADM1 CADM2 CALCOCO2 CALHM6 CAVIN1 CCDC122 CCDC91 CCL11 CCL18 CCL21 CCL24 CCL3 CCL3L1 CCL5 CCN2 CCND1 CCR2 CD207 CD24 CD300LF CDH3 CDHR4 CDK11A CDK6 CEACAM6 CENPW CEP63 CEP72 CEP85L CETP CFH CFHR1 CFHR3 CFTR CIBAR2 CIITA CLDN4 CLEC10A CLEC16A CLEC1B CLEC4A CLEC7A CLIC1 CNR1 COL1A1 COL5A1 COMT COX11 CPAMD8 CPEB4 CPS1 CSF1R CTLA4 CTSH CUX2 CX3CR1 CXCL11 CXCL12 CXCL16 CXCL5 CXCL8 CXCL9 CXCR1 CXCR2 CXCR4 CYBA CYBB CYP1A1 CYP24A1 CYP27A1 CYP27B1 CYP2A6 CYP3A4 CYP7A1 DAG1 DAGLB DAO DAP DBP DCBLD1 DCC DCTN5 DEFA5 DENND1B DIO1 DLD DMBT1 DNMT1 DNMT3A DOCK3 DRD1 DRD2 DRD3 DRD4 DSE ECM1 EDIL3 EFEMP1 EGR2 EIF4H ELF1 ENPEP EPX ERAP1 ERAP2 ERBB3 ETFDH EXOC2 FADS1 FAM135A FAM184A FAS FBXO38 FCER1A FCGR3B FGB FIS1 FKBP5 FLG FNBP1L FOS FRK FSTL5 FUT3 FUT8 GALNT2 GATA6 GJA1 GLS2 GMPPB GNE GPR6 GPSM3 GPX1 GRB2 GRIK2 GRM8 GSDMA GTF2E2 GTF3C6 GYPA H1-3 HACE1 HAPLN1 HCN2 HDAC2 HEATR3 HEBP1 HHIP HJV HLA-DPA1 HLA-DRB1 HLA-DRB4 HLA-G HMGCS2 HNF4G HNMT HORMAD2 HPRT1 HPS5 HSF2 HSPA1B HSPA1L HSPB1 HTATIP2 HTR1A HTR2A IFITM3 IFNGR2 IGSF6 IHH IKZF1 IL10RB IL11 IL12RB1 IL13 IL16 IL19 IL1A IL1B IL1R2 IL1RAP IL1RN IL20 IL22 IL23A IL2RB IL4 IL4R IL5 IL6 IL6ST IL7R ILRUN IMPDH1 IMPDH2 INPP5B IRAK1 IRAK3 IRAK4 IRF8 ITGAL ITGAM ITGB6 IVD JAKMIP1 JUN KCNN4 KIF1B KIF5A KIR2DL2 KIR2DL3 KIR2DS2 KLHDC1 KLKB1 KLRC4 KRAS KRT8 LACTB LAG3 LAMA4 LAMB1 LBP LCE3B LCE3C LIN28B LMAN1 LPL LSP1 M1AP MACROD2 MADCAM1 MAN1A1 MAOA MAP3K1 MAP3K7 MAPK14 MAPT MARCKS MASP2 MCM9 MDM2 MEP1A METTL4 MFN2 MGAT3 MICA MICAL1 MLH1 MLX MMD2 MMP1 MMP10 MMP12 MMP13 MMP14 MMP2 MMP3 MMP8 MOCOS MORC4 MPZ MT-CO1 MT-ND1 MT-ND5 MT1A MT1B MT1E MT1F MT1G MT1H MT1M MT1X MT2A MT3 MTHFR MTRES1 MUTYH MVK MYD88 MYDGF NAA25 NCF1 NCF2 NDUFAB1 NFATC2 NFE2L2 NFKBIL1 NGF NICN1 NKAP NLRP10 NLRP11 NLRP13 NLRP14 NLRP2 NLRP4 NLRP5 NLRP6 NLRP7 NLRP8 NLRP9 NOS1 NOS2 NOS3 NOTCH4 NOX3 NPS NPSR1 NQO1 NR1H2 NR2E1 NR2F2 NRAP NSF NT5DC1 NT5E NTRK1 NUDT15 NUS1 OPLAH OPRM1 OR2B11 OR5V1 OS9 OSTM1 OTUD3 P2RX7 PADI4 PALB2 PARD3 PBX2 PDCD1 PDPR PDSS2 PDXDC1 PGLYRP2 PGLYRP3 PGLYRP4 PHF11 PHGDH PKIB PLA2G2E PLA2G7 PMP22 POFUT2 PON1 PON2 POPDC3 PPARGC1A PPIL6 PPP2R5E PPP3R2 PRDX5 PREP PRG2 PRG3 PRODH PRRC2A PSMD3 PSORS1C1 PTGS1 PTPN11 PTPN6 PTPRC PTPRD QRSL1 RAB32 RAB7A RAC2 RAF1 RARRES2 RAVER2 REL REV3L RFC1 RFX6 RHOA RMI2 RNF123 RNPEPL1 ROS1 RPF2 RPL7 RPLP0 RSPH6A RXRA S100Z SCD SCML4 SCUBE3 SELE SELENOS SELL SEPHS1 SEPSECS SESN1 SLC12A6 SLC15A1 SLC16A10 SLC16A9 SLC22A1 SLC25A15 SLC26A3 SLC2A9 SLC6A3 SLC6A4 SLC7A13 SLC7A9 SLCO1B1 SLCO3A1 SLCO6A1 SMAD2 SMARCB1 SMARCD3 SMPDL3A SOD2 SPAG17 SPINK5 SPP1 SPTLC1 SPTLC2 ST6GAL1 ST8SIA4 STAT5A STAT5B SURF1 SYMPK TAB1 TAB2 TCF7L2 TDRD9 TF THSD7A TIMP4 TLE1 TNFRSF17 TNIP1 TNRC6C TRAF1 TRAF6 TRDN TREM1 TRPA1 TRPM2 TRPM8 TRPV1 TRPV4 TSBP1 TSPAN8 TTC7A TTN UCP2 UGT1A1 UGT1A7 USP25 USP4 VEGFA VIM VTCN1 WBP4 WNK1 XBP1 XIAP YDJC ZAP70 ZBTB38 ZDHHC1 ZFAND6 ZFAT ZNF266 ZNF678 ZPBP ZPBP2 ZPLD1

Column: 12864_2017_3667_MOESM4_ESM.xlsx-Sheet1-Simple_Phobia
Caption: We retrieved from the literature [17–2**4**]  Total number of genes of each comorbid condition utilized for this study. Highlighted in blue are ASD sibling disorders. (XLSX 135 kb)
Genes (23): ADRB1 AR BDNF CAMKK2 CNTNAP2 COMT DRD2 DRD4 ESR1 ESR2 GAD1 GRPR HTR1A MAOA MED12 NPY P2RX4 P2RX7 RGS2 SLC6A2 SLC6A3 SLC6A4 TMEM132D

Column: 12864_2017_3667_MOESM4_ESM.xlsx-Sheet1-Sleep_Disorders
Caption: We retrieved from the literature [17–2**4**]  Total number of genes of each comorbid condition utilized for this study. Highlighted in blue are ASD sibling disorders. (XLSX 135 kb)
Genes (1547): AANAT ABAT ABCA1 ABCA13 ABCA7 ABCB1 ABCB4 ABCC1 ABCC6 ABCC9 ACACA ACACB ACADSB ACAN ACE ACHE ACKR1 ACLY ACOX3 ACSL4 ACSM1 ACTN2 ACVR1 ACVR1B ADA ADAM10 ADAM15 ADAM22 ADAM28 ADAM29 ADAMTS1 ADAMTS12 ADAMTS16 ADAMTS4 ADAMTSL3 ADCY1 ADCY2 ADCY3 ADCY8 ADCY9 ADCYAP1 ADGRA3 ADGRB2 ADGRB3 ADGRG6 ADGRL3 ADGRV1 ADH1A ADH1B ADH1C ADH4 ADH5 ADH6 ADH7 ADIPOQ ADK ADM ADORA1 ADORA2A ADRA1B ADRA2A ADRA2B ADRB1 ADRB2 ADRB3 ADSS2 AFP AGER AGO1 AGRP AGT AGXT2 AHCY AHR AHRR AJAP1 AKAP1 AKAP5 AKAP6 AKAP9 AKR1C2 AKR1D1 AKT2 ALDH1A1 ALDH1A2 ALDH1A3 ALDH2 ALDH3A1 ALDH3A2 ALDH3B1 ALDH5A1 ALDH9A1 ALDOA ALK ALOX12 ALOX15B ALOX5 ALS2CL AMBRA1 AMT ANKK1 ANXA5 ANXA7 AP3B1 AP3B2 AP3D1 AP3M1 AP3M2 APBA1 APBA2 APBA3 APBB2 APOA5 APOB APOC3 APOD APOE APOL4 APOL5 APOL6 APP APPL1 AQP4 AR ARCN1 ARHGAP18 ARHGAP32 ARHGAP4 ARHGEF10 ARHGEF11 ARHGEF19 ARID4B ARL5B ARNT ARRB2 AS3MT ASAH1 ASB13 ASCL1 ASIC2 ASMT ASPM ASTN1 ATAT1 ATF2 ATF7IP2 ATM ATN1 ATP1A1 ATP1A2 ATP1A3 ATP1B1 ATP2B1 ATP2B2 ATP2B4 ATXN1 ATXN2 ATXN2L ATXN3 ATXN7 AUTS2 AVP AVPR1A AXIN1 B3GAT1 B3GAT2 BAAT BABAM1 BAG1 BAG3 BAP1 BCAN BCAP29 BCHE BCL11A BCL2L14 BCL9 BDKRB1 BDKRB2 BDNF BHLHE40 BHLHE41 BICD2 BIK BLOC1S5 BMAL1 BMAL2 BMP2 BMP6 BMP7 BNIP2 BNIP3L BRAP BRCA1 BRCA2 BRD1 BSN BTBD9 BTG2 BTN3A1 BTN3A2 C1QA C1QB C1QTNF3 C9orf72 CABIN1 CACNA1A CACNA1C CACNB2 CACNG5 CAD CADM1 CADM3 CALCA CALM1 CALY CAMK1D CAMK2A CAMK2B CAMK2G CAMK4 CAMKK2 CAMKV CAMTA1 CAPN10 CAPN14 CAPRIN1 CARTPT CASK CASKIN1 CASP8 CAT CCDC25 CCDC60 CCDC68 CCDC88A CCK CCKAR CCKBR CCL2 CCN4 CCND2 CCNG2 CCR3 CCR5 CCRL2 CD14 CD274 CD46 CD48 CDC25A CDC42SE2 CDH1 CDH10 CDH13 CDH2 CDK5RAP1 CDKN2A CDKN2C CDKN3 CEACAM21 CEACAM6 CELF2 CELSR1 CERKL CFAP43 CFB CGNL1 CGRRF1 CHAT CHGA CHGB CHI3L1 CHKB CHMP1B CHRM3 CHRM4 CHRM5 CHRNA5 CHRNB2 CHRNB3 CHRNB4 CHST1 CHST10 CHST2 CHST8 CIITA CIT CLDN11 CLEC19A CLOCK CLSTN2 CLU CMYA5 CNPPD1 CNTN1 CNTN2 CNTN4 CNTN5 CNTN6 CNTNAP2 COG7 COL21A1 COL25A1 COL4A4 COL7A1 COL8A1 COMT COP1 CORO1A CORT COX18 CPAP CPLX1 CPS1 CPT1B CPVL CR1 CRADD CRAT CREB1 CREBBP CREM CRH CRHBP CRHR1 CRHR2 CRIPT CRP CRY1 CRY2 CSF2RA CSMD2 CSNK1D CSNK1E CSNK2A1 CSPG5 CTCF CTF1 CTLA4 CTNNAL1 CTNNB1 CTNND1 CTNND2 CTSD CTXN3 CWF19L2 CXCL16 CXCL8 CYBA CYBB CYLC2 CYP17A1 CYP1A1 CYP1A2 CYP26A1 CYP26B1 CYP26C1 CYP2A6 CYP2B6 CYP2C9 CYP2D6 CYP2E1 CYP3A43 CYP3A5 CYP3A7 DAB1 DAB2 DAD1 DAG1 DAOA DAPK1 DBP DCC DCLK1 DDR1 DDR2 DDX42 DDX6 DEGS2 DET1 DGCR6 DGCR8 DGKB DGKH DGKI DGKZ DHFR DICER1 DISC1 DKK1 DKK4 DLG2 DLG3 DLG5 DLGAP2 DLGAP3 DLGAP4 DLX1 DLX2 DMD DMPK DMRT1 DNAAF4 DNAJA2 DNAJB13 DNMT1 DNMT3A DNMT3L DOC2A DOCK1 DOCK4 DPP10 DPP6 DRD1 DRD2 DRD3 DRD4 DROSHA DSP DST DUSP1 DUSP6 DYM DYNC1H1 EBF2 ECE1 EDN1 EDN2 EDN3 EDNRA EDNRB EFNB2 EGF EGR1 EGR4 EHD3 EHF EHMT1 EHMT2 EIF3D EIF3H EIF4ENIF1 EIF4G3 ELAVL2 ELMOD1 ELOVL2 ELP3 EML5 EMX2 EN1 ENDOV ENO2 ENPP1 ENTPD4 EPHA6 EPHB1 EPHX2 EPO EPOR EPS8 ERBIN ESCO2 ESR1 ESR2 ESS2 EXOSC3 FABP3 FABP4 FABP5 FABP7 FADS1 FAH FAM3D FAN1 FARS2 FAS FASN FAT1 FBN1 FBP1 FBXO16 FBXO45 FCGR1A FCRL3 FFAR4 FGF1 FGF2 FGFBP1 FGFR1 FGFR2 FGFR3 FH FHOD3 FIGN FLNB FLRT2 FMO3 FMR1 FN1 FNIP1 FOLH1 FOXO3 FOXQ1 FREM3 FRK FSTL1 FTMT FTO FXN FZD9 GAB1 GABARAP GABBR1 GABBR2 GABRA3 GABRA4 GABRA5 GABRB1 GABRB3 GABRD GABRG1 GABRP GABRR1 GABRR2 GAD1 GAD2 GADD45A GAL GALC GALR1 GALR3 GAP43 GAS2 GAS2L1 GATA2 GDF2 GDF7 GDNF GEMIN4 GFRA3 GGT1 GH1 GHRL GIPR GIT1 GJA1 GJA8 GJB6 GLI2 GLO1 GLS2 GLUD1 GLUD2 GLUL GMPS GNB3 GNL3 GNPAT GOLPH3 GPC1 GPC6 GPHN GPM6A GPR137B GPR156 GPR17 GPR176 GPR50 GPR6 GPR78 GPR85 GPR88 GPRIN2 GPX3 GRB10 GRB2 GRIA3 GRID2 GRIK1 GRIK5 GRIN2A GRIN3A GRIN3B GRK3 GRK5 GRK6 GRM2 GRM3 GRM4 GRM5 GRM6 GRM7 GRN GRP GRPR GSK3A GSK3B GSS GSTA1 GSTO1 GSTT2 GSTZ1 GTF2H1 GULP1 GYS2 H1-5 H2AC11 H2BC11 HABP2 HACD2 HAPLN1 HAPLN2 HAPLN3 HAPLN4 HAPSTR1 HCAR2 HCRT HCRTR1 HCRTR2 HDAC10 HDAC2 HDAC3 HDAC4 HDAC9 HDC HFE HHAT HIF1A HINT1 HIPK3 HLA-A HLA-B HLA-C HLA-DMB HLA-DOA HLA-DPA1 HLA-DPB1 HLA-DQA1 HLA-DQA2 HLA-DQB1 HLA-DRB1 HLA-DRB3 HLA-DRB4 HLA-DRB5 HLA-E HMG20A HMGA2 HMGXB4 HMX3 HNF4A HNMT HOMER1 HOMER2 HOMER3 HOXA1 HP HPS4 HRH2 HRH3 HRH4 HS3ST2 HS3ST5 HSD11B1 HSD11B2 HSD17B12 HSD17B3 HSD3B1 HSP90B1 HSPA5 HSPA8 HTR1A HTR1B HTR1E HTR1F HTR2A HTR2B HTR2C HTR3A HTR3B HTR3C HTR3D HTR3E HTR5A HTRA1 HTT ICAM1 ICOSLG IDO1 IFI44L IFNA21 IFNAR1 IFNG IFNGR1 IFNL3 IFNW1 IGF1 IGF1R IGF2 IGF2BP2 IGF2R IGFBP1 IGFBP3 IK IL10 IL10RA IL10RB IL12A IL12B IL12RB1 IL13 IL17A IL18 IL18BP IL18RAP IL19 IL1A IL1B IL1R1 IL1R2 IL1RAPL1 IL2 IL21 IL2RB IL3 IL33 IL4 IL4R IL5 IL6 IL6R IL9 IMMP2L IMPA2 IMPDH2 INPP4B INS INSIG1 INSIG2 IPO5 IRS1 IRS4 ITGA3 ITGA4 ITGA8 ITGAV ITGB1 ITGB2 ITGB3 ITGB8 ITPR1 JAG2 JARID2 KALRN KATNAL2 KCNE1 KCNE2 KCNH1 KCNH2 KCNH5 KCNJ10 KCNJ11 KCNJ3 KCNMA1 KCNN3 KCNQ1 KCNQ2 KCNQ5 KIAA0319 KIF2A KIF3A KIF5C KLF13 KLF5 KLF6 KLK8 KNTC1 KREMEN1 L1CAM LAMB2 LASP1 LDHA LEP LEPR LGI1 LIF LIFR LIN7A LIN7B LIN7C LIPF LMAN2L LMO1 LMOD1 LMOD2 LMOD3 LMX1A LMX1B LPAR1 LPL LRP1 LRP2BP LRP8 LRPAP1 LRRC7 LRRK2 LRRTM2 LRRTM3 LRRTM4 LSAMP LSM1 LTA LUC7L3 LYRM4 MACF1 MACROD2 MAD1L1 MAGEL2 MAGI1 MAGI2 MAOA MAOB MAP1A MAP1B MAP2K5 MAP3K3 MAP3K7 MAP4 MAP6 MAPK1 MAPK14 MAPK3 MAPK8IP1 MAPK8IP2 MAPKAPK3 MAPT MATK MBD1 MBD2 MBD3 MC2R MC3R MC4R MC5R MCHR2 MCL1 MCPH1 MCTP2 MDK MDM2 MDM4 MED15 MEFV MEGF10 MEIS1 MEIS2 MET MGLL MICA MICB MIF MITF MLC1 MLEC MMP16 MMP2 MMP3 MPC2 MPO MPP2 MPP3 MPZ MPZL1 MS4A3 MSRA MSS51 MST1R MSX1 MSX2 MT-ATP6 MT-CYB MT-ND2 MT-ND3 MT-ND4L MT-ND5 MT-ND6 MTHFD1 MTHFR MTIF2 MTMR12 MTNR1A MTNR1B MTR MTTP MVK MX2 MYH10 MYH11 MYH13 MYH9 MYLIP MYO16 MYO18B MYO5B MYO9B MYT1L NBEAL2 NCAM1 NCAM2 NCDN NCKAP5 NCOA7 NCOR2 NDN NDST3 NDUFB6 NDUFS1 NDUFS7 NECTIN1 NECTIN2 NECTIN3 NEDD4 NEFH NEFM NEGR1 NEK4 NEK6 NELFCD NEO1 NET1 NETO1 NETO2 NEUROD1 NEUROD2 NEUROG1 NFASC NFAT5 NFATC2 NFIL3 NFKB1 NFKB2 NFKBIL1 NGF NGFR NHLRC2 NIPA1 NIPA2 NLGN1 NLGN2 NLGN3 NLGN4X NLGN4Y NNMT NOP9 NOS1 NOS1AP NOS2 NOS3 NOTCH1 NOTCH2 NOTCH3 NOVA1 NPAS2 NPPA NPPB NPPC NPR1 NPR2 NPR3 NPS NPSR1 NPTN NPTX1 NPY NPY1R NQO2 NR1D1 NR1I3 NR2E1 NR2F6 NR3C1 NR3C2 NR4A1 NR4A2 NR4A3 NRAP NRCAM NRG1 NRG2 NRN1 NRP1 NRXN1 NRXN2 NRXN3 NT5C1B NT5E NTAN1 NTF3 NTRK1 NTRK2 NTS NTSR1 NUBPL NUDT6 NUGGC NUMB NUMBL NXPH1 NXPH2 NXPH3 NXPH4 OCA2 OGG1 OLR1 OMG OPN4 OPRM1 OR10K1 OR10T2 OR10Z1 OR2K2 OR2S2 OR52B4 OR52D1 OR52E6 OR6C1 OR8S1 ORC5 OTX1 OTX2 OXA1L P2RX7 P2RY11 PADI2 PADI4 PAG1 PAICS PAK3 PAK5 PAPPA PARD3 PARD3B PARK7 PARL PAX7 PBK PCDH12 PCDH7 PCDHA1 PCDHA3 PCDHB11 PCK1 PCLO PCSK9 PDCD10 PDE10A PDE4A PDE7B PDGFB PDGFRB PDYN PDZD2 PDZK1 PEA15 PEDS1-UBE2V1 PEMT PENK PER1 PER2 PER3 PGP PGR PHF2 PHGDH PHLPP1 PHOX2B PI4K2B PICK1 PIK3C2A PIK3C2G PIK3CA PIK3CB PIK3CG PINK1 PIP5K1B PITX2 PITX3 PIWIL2 PKIA PKNOX2 PKP1 PLA2G1B PLA2G2A PLA2G4B PLA2G4C PLA2G4D PLA2G6 PLAA PLAT PLCB2 PLCB4 PLCD1 PLCE1 PLCG1 PLCG2 PLCXD2 PLD1 PLD2 PLEK PLEKHA6 PLP1 PLXNB1 PMCH PMP22 PNMA2 PNMT PNPLA3 PNPLA8 PNPO POLE POM121L2 POMC PON1 POU3F2 PPA2 PPARD PPARG PPARGC1A PPARGC1B PPP2CA PPP2R2A PPP3CA PPP3CB PPP3R1 PPP3R2 PPT1 PRDM2 PRKAA1 PRKAA2 PRKAB1 PRKAB2 PRKACG PRKAG1 PRKAG2 PRKAG3 PRKAR2A PRKAR2B PRKCE PRKCH PRKCQ PRKD1 PRKG1 PRKN PRL PRLR PRNP PRSS16 PRSS35 PSAP PSEN1 PSEN2 PSMD4 PSMD9 PTCH1 PTCHD1 PTEN PTGDR PTGDS PTGER3 PTGER4 PTGFRN PTGR3 PTGS1 PTH PTK2 PTK2B PTPN21 PTPN5 PTPRA PTPRD PTPRF PTPRO PTPRU PTPRZ1 PTTG1 PVR QKI R3HDML RACK1 RAD1 RANBP1 RANGAP1 RAPGEF6 RARA RARB RARG RASD2 RASGRF2 RBFOX1 RBM20 RCAN1 RDH8 RELA RENBP RET RETREG2 RFFL RGS10 RGS16 RGS5 RGS8 RHD RHOA RIF1 RIMS1 RIPK4 RIT2 RLN1 RLN3 RNF144A RNF213 RNF5 ROBO1 ROBO2 ROCK1 RORA RORB RPA1 RPH3A RREB1 RSRC1 RUNX1 RUNX3 RXFP3 RXFP4 RXRA RXRB RXRG RYR2 RYR3 S100A2 SAT1 SCAP SCARA3 SCARA5 SCARB1 SCGB1A1 SCN1A SCN2A SCN8A SCP2 SCT SDC1 SDC2 SDC3 SDCBP SDCBP2 SDCCAG8 SDHB SDK1 SDK2 SELE SELENBP1 SEMA3A SEMA3B SEMA3D SEMA5A SEMA6A SEMA6B SEMA6C SEPTIN5 SERPINA1 SERPINE1 SETD1A SETD2 SEZ6L SFN SGCE SGIP1 SH3PXD2A SHANK1 SHANK2 SHH SHISA5 SIGMAR1 SIM1 SIPA1L1 SIRPB1 SIRT1 SIRT5 SKOR1 SLAMF1 SLC12A5 SLC12A6 SLC17A1 SLC17A3 SLC17A6 SLC17A7 SLC18A1 SLC18A2 SLC18A3 SLC19A1 SLC1A2 SLC1A5 SLC22A23 SLC22A3 SLC22A4 SLC23A3 SLC24A5 SLC25A12 SLC25A14 SLC25A27 SLC26A6 SLC26A9 SLC28A1 SLC28A2 SLC29A1 SLC29A2 SLC29A3 SLC29A4 SLC2A4 SLC30A3 SLC30A8 SLC35B4 SLC39A8 SLC39A9 SLC4A4 SLC6A11 SLC6A12 SLC6A13 SLC6A3 SLC6A4 SLC6A5 SLC6A9 SLC7A10 SLC7A4 SLCO3A1 SLIT3 SMARCA2 SMARCC1 SMG6 SMPD1 SNAP25 SNCA SNX29 SOD1 SORCS1 SORCS3 SOX5 SP100 SP8 SPARCL1 SPON1 SPRED1 SPRED2 SPRY4 SPTB SRA1 SRC SRD5A1 SRD5A2 SREBF1 SREBF2 SSTR5 ST18 ST3GAL1 ST6GAL2 ST7 ST8SIA4 STAB1 STAC STAP2 STH STK17A STMN1 STMN4 STON2 STX1A STX7 STXBP1 SUCLG2 SULF1 SULT6B1 SV2A SV2C SYN1 SYN3 SYNDIG1 SYNE1 SYNJ1 SYP SYT11 SYT4 TAC1 TACC2 TACR3 TAL1 TAOK2 TAP1 TAPBP TAS2R38 TBC1D1 TBCA TBP TBX5 TBXAS1 TBXT TCOF1 TCP1 TDO2 TDP2 TEAD1 TEAD4 TEC TEF TENM4 TENT5A TF TFIP11 TFPI2 TGFB1 TGFBR1 TGFBR2 TGIF1 TGM2 TH THBS1 THRB TIMELESS TIMP3 TIMP4 TIPIN TJP1 TLR2 TLR4 TLR5 TLR9 TMEM18 TMEM245 TNF TNFAIP3 TNFRSF10A TNFRSF1A TNFRSF1B TNFSF14 TNFSF4 TNIK TNXB TOM1 TOX3 TP53RK TPH1 TPH2 TRA TRAF1 TRAF6 TRANK1 TRB TRH TRIB1 TRIB3 TRIM10 TRIM15 TRIM26 TRIM35 TRIM40 TRIM69 TRIM9 TRMT2A TRPC3 TRPM1 TRPM2 TRPS1 TSC1 TSPAN18 TSPAN7 TSPAN8 TSPO TTR TUBA1A TUBA8 TUBB TUBGCP5 TXNDC5 UBC UBE2A UBE3A UBXN2B UCP2 UCP3 UGDH UGT1A1 UGT2B10 UNC5C UPP2 UQCRC2 USHBP1 USP4 USP46 UTRN VAMP2 VAV3 VCAM1 VCAN VDAC1 VDAC2 VEGFA VGF VIP VLDLR VPS13A VPS45 VSNL1 VWF WDR1 WDR11 WDR37 WHR1 WIF1 WNT1 WNT2 WNT7A XK XKR4 XPNPEP1 XRCC1 XRCC4 YWHAB YWHAG YWHAQ YWHAZ ZBED4 ZBTB20 ZBTB42 ZC3H13 ZEB1 ZFHX3 ZFPM2 ZFR2 ZKSCAN4 ZNF184 ZNF202 ZNF365 ZNF385D ZNF395 ZNF480 ZNF74

Column: 12864_2017_3667_MOESM4_ESM.xlsx-Sheet1-Tic_Disorders
Caption: We retrieved from the literature [17–2**4**]  Total number of genes of each comorbid condition utilized for this study. Highlighted in blue are ASD sibling disorders. (XLSX 135 kb)
Genes (71): ACP1 ADRA2A APP BDNF BTBD9 CDH2 CNR1 COL8A1 COMT CXCL8 DAOA DBH DLGAP3 DNAJC13 DRD1 DRD2 DRD3 DRD4 FGF10 GDNF GRIN2B GSTP1 HCN1 HCRTR2 HDC HLA-DRB1 HTR1A HTR1B HTR2A HTR2B HTR2C HTR3A IL10 IL10RA IL12B IL1B IL1RN ISL1 ITGA1 KCNJ5 LHX6 LHX8 MAOA MAP2K5 MAPT MEIS1 MOG MRPL3 NRXN1 NTN4 NTRK2 NTS OLIG1 OLIG2 PARP1 PSEN1 PSEN2 ROBO3 ROBO4 SGCE SKOR1 SLC1A3 SLC6A2 SLC6A3 SLC6A4 SLITRK1 TDO2 TDP1 TNF TPH2 XRCC1

Column: 12864_2017_3667_MOESM4_ESM.xlsx-Sheet1-Tourette_Syndrome
Caption: We retrieved from the literature [17–2**4**]  Total number of genes of each comorbid condition utilized for this study. Highlighted in blue are ASD sibling disorders. (XLSX 135 kb)
Genes (173): ACOX3 ACP1 ACVR1 ADIPOQ ADRA2A AKAP1 AKAP6 ALOX15B ALOX5 APBA3 APBB2 APP ASB13 AUTS2 BCL2L14 BDNF BHLHE40 BHLHE41 BTBD9 CACNB2 CADM1 CAMK4 CASP8 CCK CCN4 CCND2 CCNG2 CCRL2 CD14 CDH2 CHST2 CNR1 CNTNAP2 COL27A1 COL8A1 COMT CRADD CXCL8 DAOA DBH DISC1 DLGAP3 DNAJC13 DOC2A DRD1 DRD2 DRD3 DRD4 EHD3 FFAR4 FGF10 FGFBP1 FMR1 FTO GAB1 GALR3 GDNF GGT1 GSTP1 GTF2H1 HCN1 HCRTR2 HDC HLA-DQA2 HLA-DRB1 HLA-DRB3 HLA-DRB4 HP HSD17B3 HTR1A HTR1B HTR2A HTR2B HTR2C HTR3A HTR3B IFNG IGFBP3 IK IL10 IL10RA IL12B IL1A IL1B IL1RN IMMP2L ISL1 ITGA1 KCNJ5 KCNK9 KNTC1 LHX6 LHX8 MAD1L1 MAF MAOA MAP2K5 MAPT MEIS1 MOG MRPL3 MS4A3 NR1I3 NR4A1 NRXN1 NRXN3 NT5C1B NTN4 NTS OCA2 OLFM1 OLIG1 OLIG2 OPN4 OR8S1 PABPC5 PARP1 PCDH11X PCLO PNPLA3 PSD4 PSEN1 PSEN2 PTTG1 RBFOX1 ROBO3 ROBO4 RUNX3 S100A2 SCARB1 SCGB1A1 SGCE SKOR1 SLC1A3 SLC28A1 SLC28A2 SLC29A2 SLC6A2 SLC6A3 SLC6A4 SLITRK1 SLITRK5 SREBF1 SREBF2 STK17A SUCLG2 SYN3 TDO2 TDP1 TEAD1 TFPI2 TGFBR1 THRB TLR4 TLR5 TNF TNFRSF10A TNFRSF1A TNFSF14 TNFSF4 TPH1 TRAF6 TRAPPC9 TRPC3 TRPS1 TYMS UBE3A UCP2 UCP3 UQCRC2 VDAC1 VEGFA XRCC1

Column: 12864_2017_3667_MOESM4_ESM.xlsx-Sheet1-Tuberous_Sclerosis
Caption: We retrieved from the literature [17–2**4**]  Total number of genes of each comorbid condition utilized for this study. Highlighted in blue are ASD sibling disorders. (XLSX 135 kb)
Genes (206): ABCB1 ABCC1 ABL1 ABO AKAP4 AKT1 AMACR AMER1 APC ARHGAP4 ARNT ASCL1 ASIC2 ATF4 ATP1B2 BAD BEX3 BMP4 C2 C3 CA4 CCL2 CD34 CD4 CD44 CD68 CDC42 CHAF1A CIITA CLN3 COL5A1 CRTC1 CRTC2 CTNNB1 CXCL8 CYLD CYP27A1 CYP3A4 CYREN DAPK1 DBH DCX DDIT3 DYM EGF EGFR EIF4EBP1 EPHB2 EREG ETV5 FABP4 FBXO45 FLCN FLNA FXN GAA GC GCNT2 GFAP GPHA2 HDAC6 HGF HTR2C ICAM1 IFNA1 IFNG IGF1 IL10 IL13 IL17A IL17RA IL6 IL6R INS IRS1 ITK KIF1A LAT LDHA LINGO1 LMOD1 LPL MAP1B MAP1LC3A MAP2 MAP2K1 MAPK3 MAPK8 MAPT MB MC3R MC4R MCL1 MDM4 MEFV MIF MLH1 MLYCD MME MMP1 MMP13 MMP15 MMP17 MMP2 MMP9 MMRN1 MPO MSH2 MSX1 MSX2 MTHFR MTNR1A MTNR1B MTR MVK MX2 MYCBP2 MYH10 NDN NDOR1 NF1 NFATC2 NFKB1 NFKB2 NFYA NMI NOTCH1 NPY NRIP1 NT5E NTS OCA2 OGG1 OPRM1 OR10K1 ORC5 OXA1L PCNA PCSK1 PDK1 PECAM1 PGD PGR PGRMC1 PIK3CA PKD1 PLEK PMP22 POLE PPP1R15A PRKAA2 PRKD1 PRRT2 PSMB6 PSMC4 PTEN PTPRC RAB26 RAC1 RALGAPA2 RALGAPB RALGDS RASA1 RGN RHEB ROCK2 RPS6 RPS6KB1 SDHB SLC12A2 SLC1A1 SLC1A2 SLC2A1 SLC2A4 SLC5A5 SOAT1 SQSTM1 STAT1 STAT3 STK11 SV2A TBC1D7 TBP TBXT TFE3 TIMP1 TLR4 TNFRSF19 TOR1A TP53 TPT1 TRAF7 TRPV1 TSC1 TSC2 TYMS VAV2 VCAM1 VEGFA VHL VIP WT1 XRCC1 YWHAQ YY1 YY1AP1
